Source: Rummagene, which extracts columns of genes from supplementary tables. Genes are given as human symbols even where the study used another organism, and not in the table's order.

Genes (1445): FSTL1 C18orf54 PLK1 SPMAP2L WDHD1 HMGN3 HAT1 TUBA1B RARRES2 PLIN5 HEY1 MCM7 CDKN2C OIP5 DMKN ACBD7 APOLTP TMED1 SERPING1 PRSS36 CCNB1 MCM4 ENKUR VRK1 TMEM98 CFAP52 OCA2 RAMACL MCM6 HMGB3 DMBX1 PIEZO1 H2AC21 SLCO1B1 LHX2 REST H2AC15 VEGFD CENPO HROB DCST2 SKA1 PSMG1 DDX39A FANCG H2BC11 TRPM8 MYB NME4 CENPV MMS22L MAZ NR2F1 RPL22L1 PGAM1 DDX11 DDB2 HLA-B IKBIP FEZF1 RAB34 STC2 RNASEH2A ESPL1 SLX1A EME1 SLC12A8 SLC51B HEBP1 TMEM141 TEDC1 GNG5 HTR2A EMILIN3 CDC42EP5 CD82 HNRNPF HSD17B11 NKX6-2 CDC14A TSLP CCNE1 PRC1 WEE1 POF1B ADGRG6 MIS18A CXCL3 DCXR CCN1 TMEM109 CDC25B ECI2 NLRP14 HERC5 NOTCH2NLA PKM ARHGEF16 SMAD3 PROSER2 TUBB6 RNF135 CXCL12 TNFRSF13C CHRAC1 RIDA POGLUT3 TSPAN12 CPAP ADGRE5 DGCR6L ARHGAP19 RFC2 S100A13 CENPH POLD1 GPX7 NPC2 CHAF1A RBPMS ZNF85 ATAD2 SAC3D1 ZNF695 GPR17 SIX4 TMEM221 LFNG MDC1 PDGFRL LIPG SMAD6 POLR3K MCUB LAYN GAS2L3 DOCK8 SPAG8 RPA3 PSMC3IP FAM111A TCF19 MYH11 ABCB5 MKI67 HSP90B1 BANK1 SRPX CLCF1 PXMP2 IFIH1 SRY MCM10 KCNJ8 TRDN EXO1 CNTLN MDFI SLC13A5 CRB2 TFAP4 ZNF850 GYPC DYNLT5 H1-3 SPARC NTMT2 GHRHR C16orf89 LACTB2 GGCT RHOC HLA-E PIMREG XRCC2 STK26 MLC1 PALMD TNFAIP8 EPHB4 CENPN MAP7D3 PABIR2 DEPDC1B DUT CDT1 DMRTA1 ZSWIM2 TIMP1 SOX2 CASP6 DSCC1 DDIAS CYP39A1 DHFR SIVA1 RRM2 VEPH1 CTSC CYYR1 LMNB1 NEMP1 SRSF7 GCOM1 SRSF2 ALYREF H4C11 HAUS4 BOC SIX3 CCN2 GLYAT PLCH1 PDLIM2 GCSH TEX15 MYLK2 GMNN H2BC14 CAVIN3 CTF1 SPARCL1 PMEL CD109 ALDH1A1 CYBRD1 ZNF367 DCDC1 POLQ SAPCD2 MICA H3C1 CLIC1 PRR18 TEKTL1 SLC37A4 CIP2A PCLAF TTYH1 FAAP24 ABCA13 E2F3 POLR2J COL2A1 MED11 SGO1 USP18 FGFRL1 ZFP36L2 ZDHHC12 SDHD CTDSP1 HADH SOX9 POLA2 S1PR3 IGF2BP1 CRIP1 WT1 CCDC74A RANBP1 CHTF8 PGM1 FANCA PDCL2 SLF1 CPED1 FBLN7 HYAL2 APOBEC3C SLC43A3 SHROOM3 PI15 S100A11 SIX5 ECHDC3 TMCO4 LDHA KIF11 PKMYT1 MNS1 CHAF1B RMI1 S100A4 MYBPC1 TGIF2 MILR1 ENO1 EPHA2 KIF2C RNASEH2B HYAL3 SSPN ZNF217 CCNB2 EDNRA RAB7B IL13RA1 DNAAF1 CCDC15 UHRF1 MATN3 STEAP1 ZC3HAV1 HLA-F FAM114A1 REEP4 SCARA3 SLFN13 SPC24 TEAD2 TMA16 ABCB11 CD74 PKN3 ECT2 FKBP5 H1-5 ALDH16A1 ITPRIPL1 RFC3 TRIM59 SEC14L6 COL4A6 MUTYH SPDL1 DRC7 FAM89A ADGB MMP14 TSPAN6 DLK1 SOX18 PMP2 SACK1D TOP2A CYC1 E2F1 H1-4 EEF1D PMFBP1 NOTCH3 NMU BUB3 SMTN MTFR2 LDLRAP1 CENPW H2AC14 ODAD2 KIF14 SMO GASK1A SPA17 ZNF488 H2AC16 CENPF RPS10 IZUMO3 MAGOHB KYAT1 TERT TMEM253 ZNF486 ALDOA MASTL MCOLN2 AUNIP TMEM97 TJP2 DZIP1L AMELY GPR63 GLO1 HELLS CMTM3 PRDM16 CENPS CTSV RREB1 WDR76 CRYGD MARVELD2 GSX2 MND1 GDPD2 TRAF1 NUDT18 C1QL1 ACKR3 LRRC51 BRCA1 TUBB8 KIF18A GPSM2 NOX4 H4C8 BTN3A3 IL18R1 RGS3 LRRC61 NR2F2 CD58 GOLIM4 PTCH1 RGS10 H2AC12 KANK2 YBX3 IFITM2 POC1A CCNJL EFEMP1 WNT5A LRRC8E PARP14 GPX8 IMPA2 PARP4 TENT5D SPON1 PSMC5 RHNO1 RPS27L TTLL2 DPP4 FAM181B E2F8 ITGA2 ANXA5 CHST6 SNRNP25 SLC28A2 DYRK4 H2BC12 PPIF KIF4A CPLANE2 TRIP6 PSME2 FKBPL TPM2 CCNA2 TNFSF12 RDH10 MELK PLEKHG4 CENPU CAPN6 TENT5B DEPDC1 TMEM106A ECI1 NCAPH PMP22 MGME1 RAB42 MGST1 H3C12 MYOF FAM111B PLAC9 RLN2 CYSRT1 AGPAT2 EXOSC8 MSI1 SLC15A3 ESPN TACC3 NEK2 ZBTB42 PLEKHO2 MYBL1 CACNG6 IGDCC3 TBL1Y H2AZ2 BAX CCDC34 EGFLAM PROM1 TEC TLCD1 H3C6 SMC4 ZWINT FBLN5 NHERF1 NUF2 SH2D2A CPA2 H3C2 PUF60 EVA1B H2AC11 LGR4 CAVIN1 MID1 LRP4 ZNF726 H2AC13 POPDC1 LSM5 FGFR2 CXCL14 PDLIM1 H3C11 CDKN3 MRPL23 MCM8 YEATS4 SERPINH1 GOLGA8R NGF PLK4 ADAMTS8 ACADL CCDC150 CASTOR1 H2BC10 TECR OAS3 IRF7 CDCA3 NCAPG2 FAM13A GRAMD1C NUDT4B C1R ARL6IP6 TAF7L CYTL1 SOX21 HPDL ARHGAP11B TMEM243 CMKLR2 KIF25 MDK MEA1 UCP2 RIBC2 RPA2 STIL ZNF219 EMP1 RBP7 SNTB1 KNTC1 NKX2-8 SLC2A10 GCNT4 NET1 VIM AIF1L LEF1 NOTCH2 COL9A1 ZNF474 OTX2 BRCA2 PEX2 IQGAP3 ZNF724 CSRP2 ALDH9A1 LCT PNP GJA1 POLE VAX1 GNG11 ANP32E SGK3 SLC5A9 CCDC18 CTXND2 HES1 RFC4 CIMAP1B SALL3 SALL1 DCT EFNA4 TK1 FMO4 SYK HSPB1 NUSAP1 HJURP ANKRD35 IDH2 ZNF492 CCDC63 PHGDH ARSJ H2AX TDO2 GLB1L2 HMGN5 HMGN2 BTN3A2 CBS HSDL2 PAICS TPX2 HNRNPA1L3 CENPI CD99 PTBP1 HDGF PARP9 CENPA TGM2 H3C7 COL8A1 RBM43 CNFN KCNJ10 LPAR4 S1PR1 H3C8 SULT1A2 TMEM238 BANF1 PGGHG DNA2 FGF7 DYNC2I2 CENPL ACTA2 ZIC2 H4C13 TTK DCTPP1 MCTP2 OMD NLRP3 LRRC63 PMF1 LRIG3 H2BC17 FDXR SELENOP PREX2 H3C10 CYB5R2 FKBP10 TXK C4orf46 ANXA2 DERL3 RSPO1 H2BC4 THBS1 SMC2 TST PIF1 COX6B2 MRPL11 TNFRSF11A ANKRD18B PIERCE1 NIF3L1 HFE RAB32 ARL6IP1 GLP1R ANG SLFN12 GINS2 GGH MSN CA14 CENPE CDK2AP1 SDC4 IGFBP5 H2AC17 NPY5R TRABD2B FANCD2OS STRA6 EZR RASL12 SHISA2 AMOT DSC3 AP1M2 SHMT1 PLEKHG1 NSMCE4A ASPN GAPDH POLD3 CERKL PTPRZ1 LIX1 C9orf40 ERVMER34-1 SRPX2 LRRC3C ANXA11 CCDC102A CFAP58 TFPI2 RASL11B BLOC1S1 SYNE2 KIFC1 TMX1 HMGA1 ALDH1L1 ORC6 RAX MPV17L2 AQP3 FOXJ1 H4C1 SSRP1 ENPP1 PPIH ADAT3 TEAD4 MMRN1 SOX3 FUZ TMEM237 TMPO NRARP RFLNB ID3 USP1 CKB CHCT1 HAUS1 CAV1 COL8A2 TMC1 EFHD1 BFSP1 TUBG1 NUDT1 SYT10 RPS6 TP53I13 MYCN HAPLN3 SAP30 SORBS3 THOC6 CENPK AGTRAP IFI6 GUCY2F RDM1 NOSTRIN KIAA1755 MAP3K8 CKLF TNFRSF10D ANGPTL8 PKHD1L1 KIF18B SIX6 HASPIN KIF15 H2BC7 ANP32A RFC5 TNFRSF10A CGAS NEDD1 AQP5 MZT1 HNF4G SLC1A3 HMMR EMC9 BAZ1A GLI3 LAMA1 FAM181A LRRC53 MEIOB SMC1A CCDC160 ITPKA ESCO2 ERCC6L GPX2 SNRPB STAB2 E2F2 MCM2 FRZB CCDC69 DIAPH3 DTYMK H4C9 SHISAL2B KIF24 CHRDL1 PCDH18 MAP1LC3C IFI44 ZNF114 GYPE DEPDC7 NOTCH2NLC AARD XKR5 CD9 EMP3 ATP4A CFAP157 BRIP1 COL1A1 CIT CNN3 CLSPN ACTL6A CDC42EP4 GPC3 PLSCR1 LRP2 RMI2 NXT2 NBPF26 BMP7 NES LYPD6 OLAH RELL1 P2RX6 CKAP2 BHMT NUDCD2 MCM5 KLLN MBOAT1 HYKK TMEM150B XRCC3 ARHGAP11A-SCG5 C21orf58 GSDMA GINS1 ERICH6B ANXA8 JAM2 RAB13 MYL9 RNF26 PSMB9 PSME1 LRR1 CDCA5 NUP62CL RHOA SSTR3 CCDC110 MDFIC C1QL3 TSPAN18 ASB2 SCN4B FBXO43 TP63 HMG20B WIPF1 NOG SPP1 TEX26 UBE2T E2F7 DAPL1 MYOZ1 MYBL2 ADH5 WDR54 PTX3 RUMY2 ADAMTS12 DMC1 PAOX PIEZO2 CDC45 IKBKE OR5V1 H1-2 TONSL DTL PLA2G3 HILPDA FANCI PSRC1 ELN PDLIM4 LPIN3 RHEBL1 FST MOXD1 PRDM5 PLEKHH2 FBL TSPAN10 MYCBP NDP NUAK2 TTPA TYMS ENOSF1 PRSS35 HMGA2 SPATA22 MIS18BP1 NBPF10 KMT5A ECM2 PMF1-BGLAP RTKN2 PRR4 TNS3 KIF20A IGFBP7 RAD51 ITGA5 AKR7A2 FANCD2 CCHCR1 SKA2 STON1-GTF2A1L GOLGA8M MTARC1 RP1L1 C5orf63 RCCD1 SMCO4 CKS1B RHOD SYDE1 SGO2 HERC6 CYP11A1 TFPI ARHGAP15 DNAAF3 PTTG1 PDGFRA SH3TC2 PRR11 RAN AURKA FABP7 LPO CCDC178 OR6A2 CCDC8 COMMD4 LACC1 PFN1 CENPM IFIT1 CASP7 KCNE5 CDCA8 HNRNPA1 RGCC RAI14 PDK4 RANBP3L PRR29 GINS4 NFYB S100B MICB PHF19 PRTFDC1 INAVA CFAP299 TNFSF4 KNSTRN TRIP13 MBNL3 HSD17B13 NTF3 NRM COL1A2 BLM SLC4A2 RAD54L BAG3 HSD17B2 TMEM107 CCDC152 LBHD2 RPL39L GINS3 TNN RRM1 DBF4B ICAM3 MXD3 DNAI2 SLC39A4 CEP72 PRX PARP1 FAM110D GFRA3 MECOM LYPD3 KIF20B ARHGEF39 SLC2A12 TICRR FOXD2 DCST1 H2BC9 RACGAP1 ARHGAP36 FEN1 ZFP36L1 GLI1 SPATA4 SOCS1 ASPM HMSD ECRG4 KCNE2 PABPC4L HOATZ OGN SPR TUBB4B EBF2 ID4 LRRIQ3 ADPRH MCM3 LIG1 ZCCHC24 YAP1 BIRC5 H2AC4 H2AZ1 ATOH8 WNT9B PGM5 KCNS3 DBI FRMD6 ADHFE1 SHCBP1 CEP135 PMAIP1 UBE2S OVOL3 ERMN ROR2 MYO10 CSF1 FBXO5 UBE2C CYS1 NOTCH1 PRDX6 RLN1 PBK MXRA5 ASF1B BUB1B CENPQ PDPN EYA4 STARD8 PRELID2 CFAP300 SFRP2 RPP25L LGALS3 FAM237A LIMS2 CDCA7 LIN9 SUCLG2 AJUBA SCRG1 SNRPA SEPTIN10 ITGB5 ZNF100 SUV39H1 VRK2 ZNF90 PDIA4 PRDX4 PATL2 PPP1CA CEP152 PAX2 ACSF2 DNAAF6 ANO7 EFS CLDN10 DOK1 PARPBP CCDC13 SKA3 TTF2 F2RL2 FZD5 PRIM1 RASIP1 HMGB1 PLAAT5 TPI1 LRRC74B STMND1 OXTR MEPCE GSTP1 TTC22 BCL2L12 H4C4 LMCD1 NRGN BUB1 AASS HSD17B8 NUDT6 ZNF732 P2RY1 CEP128 SPHK1 VGLL3 CCNA1 SFR1 ABCB4 ARHGAP42 H2AC20 SFTA3 ADGRG4 CDC20 PTF1A COL11A1 LSM4 CENPP DEK DSC2 H4C5 STON1 NXPH2 H2BC18 RCN1 SKIDA1 LSM2 CSF1R NDE1 SEL1L2 AHCY FLT4 CKS2 ANLN NT5DC2 LIPT2 CDCA7L PTER ZNF524 TMEM106C H2AJ NBPF14 DSN1 MX1 LGR5 C6orf141 RAB20 ITPRIP LITAF ITPR2 NDC80 MID1IP1 PRODH MSH5 FRRS1 AR MTARC2 FOXB1 ACAA2 LOX KIF23 AURKB CDK4 WDR72 RUMY3 GTSE1 RAD54B ATRAID B2M IFT25 DPPA4 TANC1 H2BC13 PRPS2 PRSS23 SLC35D2 TIMELESS KCNG3 TEX30 PGP RUMY1 NTNG2 BARD1 MME MEI4 ABHD15 EDNRB H2AC8 MTFP1 MAP3K20 IGFBP2 BMP3 PON2 NCAPD2 ERFE FAM107A MFGE8 C1orf115 RBPMS2 NUTM2G DBF4 DIPK1C FBLN1 NUP37 C11orf16 HAUS8 HMCN1 PCDHGA5 NUDT8 DSG2 HIRIP3 SLC15A5 LCTL EIF4A3 MCAM DRC12 PSMC3 LIPI PLSCR4 DAB2 ORC1 C9orf50 CMBL NASP FOXN4 CEP55 PLIN3 TGM4 ETV7 CYBA SEPHS1 RECQL4 LHFPL1 IFITM3 AMDHD1 ANXA1 INCENP ANKRD9 FLVCR2 PCNA NT5C IGFLR1 GABRD GOLGA8H PLIN2 EIF5AL1 NDC1 EMP2 TULP2 HAPSTR2 UACA RNASEH2C APOLD1 APOBEC3F LAMB2 ADGRD2 BMPR1B POPDC3 C5orf34 PDLIM5 KIF22 PACSIN3 OAF RAD51AP1 PTGR1 CCNE2 NKX6-1 PDGFRB OVOL2 CBR3 LPL CHTF18 TCF7L2 CLPSL2 SMIM10 BORA CXCR4 WDR62 COPZ2 SFRP1 TUBA1C ITM2A CDK2 CDC25A CHST14 MAT2B FES CDCA2 SPAG5 H4C3 UQCC3 PRRX1 A1CF ZNF519 COL4A5 H4C2 FANCB METTL27 SUV39H2 HTRA1 CDC6 TRAIP CYP1B1 MUSK RBM20 IQGAP2 TGIF2-RAB5IF MX2 CRISPLD1 SIGLEC10 NUDT15 AOX1 SELENBP1 GNG10 BTBD17 CALR DDX47 H3C4 PDIA6 KNL1 CBX2 NCAPD3 ITGA11 FGFBP3 RFX8 ILF2 ANP32B TEDC2 ID1 ASCL1 CLXN OLIG1 GRAMD2B DDX60 CCND1 ADORA2B SPC25 KPNA2 KLHL34 FAS MRPS28 NUTM1 CCNF SRSF9 HSD17B10 GCAT POLE2 CHRNA5 NCAPG RAG1 SOX1 STK17B CDC25C RPRML TP73 ARSL CKAP2L FOXM1 GEN1 CAV2 PDLIM3 PENK RBBP7 TRPV5 NT5DC4 HES4 NPY2R NID1 NEIL3 FZD2 HMGB2 CDCA4 CHEK1 IGFBP4 POMC TAGLN2 DLGAP5 LBR HSPA2 METRN HEG1 ACRV1 RUMY4 CDK1 CCDC74B FAM47E-STBD1 CAPG TROAP TGIF1 EVA1A EXPH5 TMEM123 SLC25A21 STK3 FGF22 PRTG OOSP3 CCDC80 TTC34 TEX52 HAUS7 DERA HES5 CHEK2 MAD2L1 SLC25A35 ARHGAP11A SLC7A2 FYB2 SHROOM1 RBL1 CCL2
Column: 41398_2026_4396_MOESM7_ESM.xlsx-Table_S2-Progenitors

Genes (1337): STXBP5L GRIA1 TMT1A RUNX2 CFAP251 SLCO6A1 LRRC1 DRP2 PPM1N MKRN3 STX19 CYP11A1 TRPM1 FKBP11 NPY PALD1 TGFBR3 C2orf66 ST8SIA2 GLS CCN3 VGF MUC20 CD200 EPHX3 DHRS4 GPR37 ARL15 CD8A TDRD6 NRG4 CHKB GRIN2A RIPOR3 SLC66A3 FREM3 UNC80 ANKRD28 MEIOC RERG BIVM-ERCC5 SASH1 RFX8 PACRG LRFN5 TTN ARAP2 PCDH17 NR2E3 U2AF1L4 TRIM72 IFFO2 KCNH4 NLGN4X AIFM2 TMEM132E NKPD1 ST3GAL3 ANKRD18A OVCH1 HECW2 RYR2 TEX29 ZNF658 WNT7A PNOC ENPP2 GOLGA6L2 SRGAP2C ST3GAL1 SYTL4 CCDC196 OXCT2 HS3ST5 RSPH10B2 COL28A1 TTPA KIF7 QRICH2 MLLT3 NEGR1 PASK PTRH1 MMP9 TMC4 BEAN1 NOXRED1 KCNG2 MINDY4 FHIP1A KBTBD12 TM9SF3 GPR176 KLC3 DPF3 SPDYE12 INTS12 SLC29A2 DGKI PSMA2 HAPLN1 SYNPO SLC6A4 DDAH1 OTUD7A KCNC2 ADAP2 MAP3K15 TECTA CATSPERT ARHGEF3 ACSBG2 CMTM8 HCRTR1 TNS2 EPSTI1 WWC3 SH3RF2 GOLGA6L9 PCGF5 ADCY5 MFSD2B CACNG5 PXT1 OSTN UNC5D ADAMTS16 CNGA1 ANGPTL1 FERMT3 STIM2 SRGAP2B SULT1A3 CCDC177 SEMA3D B3GNT4 KCNA1 MPP7 ALPK3 CCDC159 COL25A1 WNT5B PPM1L MAP3K1 TG ABCA10 SEMA3B CBLN2 SCUBE2 DEPTOR CES5A LAMC3 SVEP1 BOC NFKBIZ TPH1 ANGEL1 MYH7B KCNK4 PTPRR ADCY2 CPHXL HEPH GFRAL LGALS1 SPDYE10 TBC1D8 KCNK2 AMER3 NPIPB9 ERMP1 NCOA1 NDNF NCEH1 KIF26B SLC7A9 CDHR2 SNX33 SIDT1 CPA6 UTRN ZNF324B FAM171A1 BTBD16 SUMO4 MAP3K21 MME EHBP1L1 ADH4 TBX15 TMEM108 AMBP TREH ZNF449 RGN JAG2 SLC15A5 FUT4 RYR3 MMP21 GDA SPDYE5 NEURL1 ZNF704 MAMDC2 FAM110D OSBPL3 LHFPL5 AGMAT ANKDD1B PCDH1 JAZF1 KCNJ10 PLAC9 COL14A1 MYH15 DOK6 MARVELD3 TM6SF1 PDE2A GDPD3 KCNK1 SPDYE21 ITGA9 SLC22A1 SCART1 FAM217A NAB1 TSSK6 ACRBP PCSK2 GJC2 PCDHGA8 C1orf56 MTNR1A CSMD1 CHRM5 KCNK6 ESR2 SLC22A7 NR3C1 EPAS1 LRTM1 SYTL3 GBX1 CASP8 PLBD1 MAP3K7CL TPH2 CRX SLC24A3 TMEM117 ANOS1 SEMA4B TMEM269 CAGE1 NFATC1 NPAS2 GPRIN2 PPM1F QRFPR C10orf95 KCNIP3 DENND1B SCARF1 ROBO3 C11orf42 UGT8 MT-CO1 UPB1 EXPH5 SPINK8 DLGAP3 CFTR TMPRSS15 MSS51 PCDHB4 RUNX1 LMOD2 FARP1 NLE1 SPATA1 PKD1L2 EBLN2 EEF1AKMT4-ECE2 CSGALNACT1 SLC5A11 GPR143 IQSEC3 NMNAT3 TIAM1 DOCK10 CDH1 NIPAL1 LAMB4 L3MBTL3 PKD2L2 FUT8 SNX22 ENTREP2 PHETA1 AOX1 TMEM233 RUNX1T1 DDX47 TAS2R4 NRSN1 PGPEP1L EYA1 OXNAD1 CALB1 RNF128 MGAT5 TEX35 STAT6 AKAP19 SLC38A8 FSTL4 TOMM20L OR2H2 VIPR1 ARRDC4 KIAA1549L LY6G5C ACSL5 TMEM156 HELZ2 AOC2 SLC26A8 PRKCQ FAM53A PINLYP TRHR LMTK1 SPEG FOXO1 SLC45A2 DIO1 NPIPA5 PRKD2 LPP FAM186A CLMB ART4 LRRC75A MST1 DNAH9 C20orf204 FOSL1 GCNA CYTL1 IQCC PKD1L3 GSAP NFKBID KRT222 TGFB3 DMD LUZP2 OIT3 GARIN1B KCNJ13 STUM ADGRB1 PAM CFAP20DC ZNF443 IL18 FGF1 PAPPA PLXNA4 KL CLUH SLC30A10 DCLK1 CLDN18 SETBP1 RAPGEF5 PDE1C SPRED2 EDIL3 CLCN1 NR5A2 FN3K BMP8B FBXL22 TMPRSS11A MT-ND5 FLVCR2 AQP8 PGR FRAS1 CA10 SLC45A1 SAMD3 GPR137B CDH7 ERBB4 ENG IGSF6 TRPM6 NLGN4Y C6orf141 IGF1R RBP2 IFFO1 CAV3 PACSIN1 PGBDF TENT5A C16orf95 CCDC183 CDKL4 FGD5 TAGLN ECHDC2 SP140 SAMD5 XKR8 LYPD6B CCDC116 GRHL1 ALLC SELPLG C1QTNF7 GPR34 ITPKB ZHX2 ITGBL1 POU5F2 SPTB EXD1 SLC35F4 OXR1 NPNT KCNH7 PRB2 KIRREL3 ADRA1B DYSF SORBS2 ADAMTS19 NTSR1 GPR3 ACSM6 PYGM PROKR2 VARS2 LAMA2 CA13 ZSWIM6 RIPOR2 SFXN3 SYT1 CNTNAP3C SPMIP5 EPHA6 PELI1 SPACDR USP25 MECOM EYS COL4A4 PTAFR HRH2 PLEKHA4 SYNE3 SLC13A5 GRM7 SFMBT2 SLC9C2 STRA6 C19orf38 SAP25 RTL9 ASPN CFAP57 TRIM14 ERICH3 NAV2 UNC13C LRRC8B SEMA6D QTMAN EML6 DGAT2L6 HRH1 RASAL2 CES4A HTR4 IGF2BP2 ABCB5 RCBTB2 PAMR1 CFD DRD1 CPQ PAPLN GNAT2 LRP8 ERFL PCDH11Y ERICH2 USHBP1 MT-ND4 KIAA1614 FAT3 RERGL QPCTL AGBL4 AK8 TMTC1 EVC2 GLRA1 PCDHA13 SLC25A31 GALNT18 NCAM1 ATP2B2 ABLIM1 PDZD2 ANGPTL2 MARCHF3 ERO1B KCND2 VN1R1 NME9 NETO1 CPAMD8 CERKL NPAS3 CNTNAP5 PCDHB6 PROM1 DKK2 MAGI2 ADRA2A KDELR3 IDO2 FREM1 HES7 SV2B ZNF560 PHACTR3 LYSMD4 UPK1B COPG2 TMEM229B BTBD3 RASGRF2 ABCA9 CARD18 VSNL1 PPP1R14C SPDYE1 SCNN1D SLITRK3 FSTL5 C21orf91 RUBCNL CDK15 FXYD2 CAMK2D ZNF516 MRLN WIPF3 CPS1 NDOR1 RASAL1 KCNMA1 BCAP29 PNPLA1 CD68 F11 NKD2 LRRC55 TCF12 FBXW10B KCNC3 SFTPD ARHGEF10L DNAH7 DNAH11 RASSF2 ATP5MGL TEK DEUP1 POTEI MKX KCNT1 MTCL1 PPP1R1C TUBB1 RARB TMEM44 CDKL5 GNAT3 SATB1 SEC24D STS DENND6B SLC2A9 ZC3H10 PLPP4 PAPPA2 AGRN LSMEM2 FSIP2 EVC PRSS48 MT-ND6 LILRB3 BMP2 PALM2AKAP2 WDR97 DDR2 GRIP1 GPR146 PRL NLRC3 CATSPERD BNC1 TET3 RNF19A CKMT2 CD4 LHX4 BAAT SH3GL2 TMEM88 TNR TEX22 NCF2 FAM120C ZNF165 EFCAB6 HNF4G GXYLT1 TMEM150B GPR87 RPS10-NUDT3 CYP2C8 CA8 CCSER1 RNF135 LRRC37A3 PTPRH RBFOX1 LPAR6 GRIP2 SCGB2B2 AMDHD1 NR1I3 LGALS4 TULP2 CHSY3 ARSB MAP3K14 ASB18 OGDHL EPHX4 SCML4 DUS4L-BCAP29 GUCY2F SOX6 BFSP2 FAXDC2 SYTL5 TRPM2 ALPK1 PRRG2 MAGEC3 CARD11 RBP5 MTTP UTS2B RAVER1 GRIA4 PZP PCDHGA12 SH2D4B RAD50 PHTF2 TYR SLCO1C1 SDC2 IL1RAPL2 TM6SF2 MYO1F PAQR5 ECM2 CEP135 SLC25A34 XDH CFAP161 NTN1 NR6A1 PAK1 CACNA2D3 IL7 TNK1 LPIN3 CHRNA3 SYNDIG1 PLET1 NEFH PTPN22 BTBD18 NDP PPP1R13B SOX7 GSDME FAM110B ADORA1 RIBC1 PPP3CA PPARG KCTD16 XKR4 METTL24 PITPNC1 ZCCHC2 BICDL1 SLC4A9 DYNLT5 TRPC6 CAMKK1 TCF7 TSPAN5 ZDHHC11 ELK3 MARCHF4 USP12 DISC1 APCDD1L HTR2B LAMA1 CELSR1 MTCP1 ARHGAP18 CLDN4 PDZRN4 IL21R GDF15 MYO7A RGS6 GADL1 SPATA9 LOXL2 C13orf42 RNFT1 MARCHF10 MINAR2 IGSF21 CACNG3 SLC9A1 CHODL GAREM1 CD72 LTBP2 BTRC SLC68A1 VWCE PROSER3 OR51D1 MYRIP TGFBR2 AVIL TTC39A CPNE8 ALOXE3 PATJ GALNS TGFA RGS13 SMAD3 NETO2 PLEKHG3 MT-CO3 PPL DAB1 PAPSS1 OR3A2 GUCY2C AGFG2 LDHAL6A PELI2 ECT2L COBL PCDHB3 ADAMTSL1 TBC1D4 TAF1B RAPGEF4 MELTF EPX ITGB8 OVGP1 ELAPOR2 INHBC EPHA5 CPOX ARHGAP40 ABCA2 TEAD4 PCDHGA1 CTNND2 ALOX12 GPR68 CHST9 LOC122539214 PDE6C MCC CPLX1 PDZD7 MAN1A1 CPXM2 SLC5A10 CLDN15 PEX14 PTPRM MLANA TUBA4A MEIS1 RPS6KA1 RNF150 NEMP2 FAT1 TICRR EYA4 P4HA2 MAPK11 TRIM71 P3R3URF-PIK3R3 TMPRSS12 VSTM4 MAN2B1 UBE2QL1 ZNG1F HSBP1L1 NCAM2 ANKFN1 S1PR3 FHDC1 SLC10A1 SLC4A5 CRELD1 LAT CTNNA2 STK32B ARHGEF38 PCSK5 HORMAD2 MYOCOS PMCH FNDC3A CCDC85C BBS9 SRGAP2 SMAGP COL10A1 LIPH SEMA5A DCLK2 HYPK PLK5 DND1 PLCD3 INPP5D DNMT3A STK31 NME1-NME2 NPIPA1 CCDC142 SLC9A5 ZSWIM5 RBM47 VKORC1L1 RASL10A NPAS1 HYAL1 PTPN6 MYL11 PFKFB1 RBMS3 CNN1 NBEA KCNH1 PARVB SGMS2 ZDHHC14 CKM SDK1 SPDYE2 GHDC NRIP2 CDH9 PCNX2 GPX2 GPR83 HIVEP1 ZNF575 TJP2 EDARADD ADD2 CXCL13 LZTS1 BCAM ASPDH ROPN1L TRPV1 MUSK VSTM2B DNMBP PDE6A GPR35 LIPI ARFGEF3 CAPN12 MPV17L PRIMA1 STAT1 ITGA8 GALNT14 KCNK12 RNF121 PCDH11X GRM2 CCR3 ADGRB3 CSMD2 TBCEL-TECTA GRTP1 ATP10D RASSF3 SNPH RORA SEL1L3 GDPD5 TNFSF12 METAP1D THSD4 CDYL2 PALS2 DLG1 SLC24A5 ZBTB42 MYRFL GAD1 MT-ATP6 IRF9 PROCR CELF2 CD226 SPEF1 GPR156 NEB SPTLC3 GNGT1 C6orf58 KCNG3 LRRC66 C2 MARCHF11 GUCY1A2 TMEM150C PIP5K1B ITGA10 SPATA32 DGKH LTB4R GLT8D2 ESRRB ZPBP EVA1C MOBP CCDC102A ADAM10 ANO10 ADAM7 TAC4 SLFNL1 LRRC3B ARHGAP11B ANGPT2 LMO7 HSH2D CRACD ATP8B4 MMD2 SMPD3 EME2 SIPA1L1 NAIP NCR3LG1 GPR158 HECTD2 PPP1R3G CAPN13 FBN3 PNPLA7 COL19A1 SLA2 RPS6KA4 CDH8 CAPN15 CARMIL1 HAAO GALNT3 CDH20 FRMD3 KCTD8 AGPAT4 ZP3 TRPV4 CFAP298-TCP10L LRIG3 UST VWC2 ERRFI1 ROR2 PLD2 SLCO4A1 EGFL8 ASCL3 GAPDHS A2M MTUS2 SLC67A1 EML1 TLL2 IFI16 ATP2C2 ODAPH MAP3K20 FBN1 VWA5B2 HIPK4 AFF2 DGKD SMOC2 QTGAL MTMR7 OBSCN IRS2 CCBE1 CPB2 AGAP4 PRR19 CCDC3 CACNA1I CHRM2 CTTNBP2 CR1 ABI3BP ABCC2 SPATA21 PIK3R2 FABP3 PDIA2 IMPG2 C1orf162 ZNF417 PTPRG LRRC34 PDE1A TOX HDAC4 LARGE2 PTPRT RUBCN BMP6 CMTM2 LARGE1 TMEM163 SSC5D LEF1 DCAF4L1 RGS20 SGCG FAAH SERPIND1 JPH1 INTS6L EFCAB12 SPAG6 GDF5 FSCN3 FAM194C SEC31B XYLT1 NRXN1 ZNF75D PSEN2 RSPO4 CACNA1H EDA ARHGAP20 NOVA1 LAMC1 PRICKLE1 BMPER BPIFC OMG FBXW12 ABCG5 VWA3B PATL2 JMY OSTF1 CCDC192 TRABD2A NPY1R RASSF5 SYT15B DCAF4 C1orf159 SLC24A1 AGER EGLN2 GP6 ELL2 TAF7L NRXN3 ENTPD1 NXPH2 AFF3 ACAN COL4A1 C8orf34 PIK3R5 TAS2R31 INO80B PNMT STRIP2 PEAK1 TEKTIP1 C5AR1 ASAP3 CLCN4 RASGRP1 SLC25A10 MAMLD1 FER1L5 SNX29 MYO15B KCNE1 SERPINE3 TEKT5 DLGAP1 MT-CYB SPON2 CNBD1 STRC ARHGEF10 LRRC37A NPIPB12 COL5A3 OGG1 MC1R REDIC1 MVP CHN2 HPN GPR139 EFEMP1 PCDHB7 COL11A2 COL20A1 CLCA2 CPLANE2 CPO SPMIP3 PLS3 RORB DNAH3 SLC15A2 SP140L SLC47A2 LPAR5 GPER1 LRRC63 PPP1R16B CA1 GJB7 CAPS SFXN5 P4HA3 KLF12 FBXL8 GPRC5B SLC2A12 CHST15 TBC1D22A ADAMTS10 GPR160 RIMS2 SLC35F3 ZNF546 THSD7B RAI2 GALT OSBP2 SYT12 MASP1 ADRA1D SST NELL1 ADPRHL1 F10 HCN2 MEP1B ACRV1 FAM13C ARHGEF6 ZHX1-C8orf76 DAB2IP MOGAT1 RGS11 PDZK1 ALDH8A1 ADGRA2 CAMK1D INSRR BEND4 TMC1 MATN1 SLC14A2 PARP3 CEACAM1 CRACR2A MACF1 HPX CDH3 LRGUK SALL4 PRDM6 IGF1 PLEKHH1 HTR1F SMCO2 FHOD1 MAP3K4 P2RY12 AZU1 GPR82 CTNNAL1 PCTP DOK3 GRID1 MEGF6 NRIP1 LAMB1 CTSH ANGPT1 PIK3CD OTOA ZBTB32 EXT1 SHC3 MAPK10 FBLN5 GNRHR MT-ND3 COL15A1 RUMY1 SLC9A9 PMFBP1 DAO WNT2B PNLDC1 MT-ND2 KLF5 GLT1D1 CERS3 ICOSLG ZDHHC19 CEMIP GARIN1A ADGRG3 MFSD6 SH3RF3 CGN LRRC43 SHROOM1 WEE2 TRIM58 TCF7L1 ARHGAP27 ADAM11 FUT9 LENG9 RSPO1 HDAC10 TAC3 KCP ITGA2B BCL2 CHST4 ESR1 MT-CO2 CC2D2B ADGRG4 C3orf49 UGT2B7 AMH MUC4 FBF1 ZNF619 ZNF536 BACH1 OPCML TSPEAR RGPD6 PGGHG WDR91 GFOD1 PRAM1 GRIA3 PROK2 MLXIPL SULT1A2 ITPR1 NXPH1 S1PR2 PRRG3 PDGFD SLCO3A1 NOMO3 QSOX1 CELA2B IL12RB2 ANKMY1 LRRK1 RFFL PAPSS2 KLHL29
Column: 41398_2026_4396_MOESM7_ESM.xlsx-Table_S2-Unspecified_neurons

Paper: PMC13774439 (part 4 of 4)
